Paper: PMC5618612
Source: Rummagene, which extracts columns of genes from supplementary tables. Genes are given as human symbols even where the study used another organism, and not in the table's order.

Column: ijms-18-01963.nxml--Gene_Name
Caption: of inhibitors and activators of DUSPs which have been validated in previous literature in **Table 2**  Modulation of Dual-Specificity Phosphatase by various modesDUSP1DUSP2DUSP4DUSP5DUSP6DUSP7DUSP8DUSP9DUSP10DUSP16STYXL1DUPD1DUSP3DUSP11DUSP12DUSP13DUSP14DUSP15DUSP18DUSP19DUSP21DUSP22DUSP23DUSP26DUSP28EPM2APTPMT1RNGTTSTYXSSH1SSH2SSH3PTP4A1PTP4A2PTP4A3CDC14ACDC14BCDKN3PTPDC1PTENTNS1TNS2TPTETPTE2
Genes (43): CDKN3 EPM2A DUSP12 SSH3 STYXL1 TPTE RNGTT DUSP3 TPTE2 CDC14A DUSP8 DUSP14 SSH1 DUSP11 DUSP9 PTP4A1 PTPMT1 DUSP23 DUSP26 DUSP18 CDC14B STYX DUSP16 TNS1 DUSP4 DUSP22 DUSP15 DUSP6 PTP4A3 DUSP28 TNS2 PTEN DUSP5 DUSP10 DUSP2 DUSP1 DUSP29 SSH2 PTP4A2 DUSP7 DUSP19 DUSP21 PTPDC1
